Paper: PMC11233770
Source: Rummagene, which extracts columns of genes from supplementary tables. Genes are given as human symbols even where the study used another organism, and not in the table's order.

Column: DataSheet1.PDF-4-Primary_Abs
Genes (6): ARL13B CDH1 NPHP1 LRP2 NPHS1 GAPDH
